Paper: PMC8740683
Source: Rummagene, which extracts columns of genes from supplementary tables. Genes are given as human symbols even where the study used another organism, and not in the table's order.

Column: pnas.2115601119.sd03.xlsx-AoSMC_H3K27ac_Open-Gene_symbol
Genes (43): L3HYPDH, CHRNA3, ERG, JADE2, NAB2, CH25H, MMP13, AANAT, FIBP, STAT6, MUS81, LDLR, ADAMTS15, ZNF576, TPD52L2, PIGC, CDKN1A, DAB2IP, ADAMTS8, PLAUR, SORT1, CCDC85B, EFEMP2, TGFBR3, ZMIZ1, TRIB1, HS1BP3, NOC3L, FAM229B, NECTIN2, LRP1, PLCE1, CSNK1G2, CFL1, DRAP1, FOSL1, IL6R, BTBD2, SLC22A1, NEMP1, CADM4, TRPM3, APOA5

Column: pnas.2115601119.sd03.xlsx-HAEC_H3K27ac_Open-Gene_symbol
Genes (30): ZNF576, JADE2, CFL1, KPNA1, STAT6, BUD13, SMARCA4, NAB2, NEMP1, ADAMTS8, BTBD2, FOSL1, CSNK1G2, LDLR, TPD52L2, DAB2IP, TRIB1, ZMIZ1, EFEMP2, CCDC85B, MUS81, PLAUR, ABHD16B, GDF7, CDKN1A, TGFBR3, FIBP, ERG, SHE, NECTIN2

Column: pnas.2115601119.sd03.xlsx-AoSMC_H3K27ac-Gene_symbol
Genes (45): SLC22A1, ERG, PIGC, CADM4, LRP1, BTBD2, FAM229B, ZNF576, NAB2, ZMIZ1, EFEMP2, L3HYPDH, CCDC85B, CHRNA3, ADAMTS8, STAT6, RHBDF2, FOSL1, MMP13, DRAP1, ADAMTS15, JADE2, KPNA1, SORT1, PLAUR, CFL1, NEMP1, NECTIN2, MUS81, TRIB1, HS1BP3, NOC3L, AANAT, IL6R, CSNK1G2, TRPM3, APOA5, CDKN1A, PLCE1, TGFBR3, TPD52L2, CH25H, DAB2IP, FIBP, LDLR

Column: pnas.2115601119.sd03.xlsx-HAEC_H3K27ac-Gene_symbol
Genes (32): EFEMP2, CH25H, NAB2, ADAMTS8, STAT6, HS1BP3, KPNA1, LDLR, BUD13, PLAUR, SMARCA4, DAB2IP, MINDY3, MUS81, FIBP, TRIB1, TPD52L2, BTBD2, ERG, PCIF1, CSNK1G2, FOSL1, CFL1, NECTIN2, ZMIZ1, SHE, ABHD16B, NEMP1, GDF7, ZNF576, CCDC85B, CDKN1A

Column: pnas.2115601119.sd03.xlsx-CD4_H3K27ac-Gene_symbol
Genes (31): KPNA1, CTSW, DRAP1, NAB2, STAT6, PSRC1, PCIF1, ABHD16B, MUS81, PIGC, CCDC85B, TPD52L2, CDKN1A, ZNF335, FAM229B, FIBP, IL6R, HS1BP3, L3HYPDH, SNX32, CFL1, SUGCT, ZMIZ1, C11orf68, PSMA4, MINDY3, NEMP1, BUD13, UBE2O, EFEMP2, LDLR

Column: pnas.2115601119.sd03.xlsx-Near-gene-Gene_symbol
Genes (72): CCDC85B, TMEM61, RAB44, SLC22A3, MYBPHL, NEMP1, GDF7, ZBTB46, ZPR1, NAB2, C11orf68, STAT6, PCIF1, HS1BP3, FAM229B, SLC12A5, LRP1, MMP9, SPC24, LAMA4, CELSR2, CHRNA3, ERG, TPD52L2, ABHD16B, ADAMTS8, DRAP1, CHRNA5, FOSL1, APOC4, MINDY3, SNX32, CTSW, LDLR, DAB2IP, L3HYPDH, SLC22A2, DNM3, LDAH, ADAMTS15, APOA5, PCSK9, NECTIN2, APOE, ZNF335, KPNA1, SHE, CFL1, GPR135, PSMA4, LPA, CHRNB4, ITGA8, BSND, BUD13, MMP13, EFEMP2, SMARCA4, TOMM40, FIBP, MUS81, CH25H, PSRC1, USP24, CDKN1A, APOC1, HYKK, TRIB1, SORT1, IL6R, LIPA, PIGC
